Paper: PMC12134205
Gene lists read by software from the paper's tables and supplementary files (Rummagene). Names were converted to human gene symbols, whatever the organism studied; row order is not kept.

Column: 41536_2025_Article_405.nxml-Table_1-Gene
Genes (5): RUNX2, SP7, BGLAP, GAPDH, SPP1
